Paper: PMC11480847
Source: Rummagene, which extracts columns of genes from supplementary tables. Genes are given as human symbols even where the study used another organism, and not in the table's order.

Column: mmc3.xlsx-Sheet1-Table_S2_NPX_and_PAR_gene_linear_regressions_to_Xi_or_Chr_Y_dosage_related_to_Figure_1_and_Figure_S3
Genes (417): RTL8A, F8A3, PBDC1, ZNF630, BCOR, SLC9A7, PRRG3, MBTPS2, CXorf65, CLIC2, SPIN3, HPRT1, ITM2A, TASL, NDUFA1, FGD1, SLC25A53, EOLA2, IRAK1, RP2, ARL13A, TSPYL2, ENOX2, DYNLT3, CD99L2, MSN, AIFM1, RPGR, HMGB3, MCTS1, PABIR3, MTMR8, REPS2, GPR174, HDAC8, EBP, PSMD10, CYSLTR1, USP9X, BEX5, AMMECR1, FLNA, IDS, ARHGAP6, HDX, RLIM, XKRX, TCEAL3, ZBED1, NHS, CD99, CCDC120, MOSPD1, GDI1, CASK, NXT2, SLC38A5, RPS6KA6, CLCN5, USP11, ZNF182, FMR1, MTMR1, RPL36A, LAGE3, KDM5C, BCORL1, TMSB15B, FAM50A, TFE3, OGT, IGBP1, TRAPPC2, CUL4B, ACSL4, ZNF280C, ZC3H12B, IDH3G, NDUFB11, MPP1, CD40LG, ZCCHC18, OCRL, ZMAT1, RBBP7, CFP, SLC25A43, PPP1R3F, SNX12, COX7B, SMC1A, GAB3, SLC9A6, TXLNG, EMD, HUWE1, TAF9B, PRDX4, KLHL15, SOWAHD, RPL36A-HNRNPH2, PDK3, AP1S2, CXCR3, MAGEE1, SLC25A14, RRAGB, SLC10A3, RBM41, GPR34, PGK1, RAB39B, CEP290, FAM199X, MAGED2, ARMCX1, TAB3, GPRASP1, ZNF41, BEX2, VAMP7, GPM6B, RPS4X, DHRSX, EIF1AX, ARSD, ZC4H2, NAA10, ZDHHC9, TMEM185A, RPL39, MTCP1, PORCN, SUV39H1, NAP1L2, UBQLN2, RBM3, UBA1, RTL8C, FOXP3, OFD1, MTM1, APEX2, SH3KBP1, VCF2, EOLA1, GK, PIM2, MOSPD2, TCEAL8, HTATSF1, VSIG1, FUNDC1, RBMX, TSPAN6, DKC1, BCLAF3, PNPLA4, PRICKLE3, DNASE1L1, PLCXD1, TBL1X, TMEM164, ZNF75D, OPHN1, KCND1, ARMCX5-GPRASP2, MAGEB10, DMRTC1B, ARHGEF9, TMLHE, XK, ATP6AP2, ZMYM3, FUNDC2, BRWD3, CENPI, PIN4, SAT1, HAUS7, HDAC6, PCYT1B, VBP1, SLITRK4, ATP6AP1, F8A1, VMA21, CHST7, SCML1, SH3BGRL, SLC25A5, PCSK1N, TMEM187, F8, DDX3X, GEMIN8, MED12, WDR45, BEX3, PDHA1, FGF13, MECP2, INTS6L, APOOL, SASH3, IL2RG, RADX, NBDY, FHL1, ABCD1, ARMCX4, SSX7, NAP1L3, ARHGAP4, TAF1, ELF4, PLXNA3, USP27X, SYP, NONO, MORC4, IQSEC2, ZXDB, LAS1L, CDK16, ITGB1BP2, ZNF275, PUDP, DIPK2B, TRMT2B, GAGE12B, MAGT1, CHIC1, MSL3, MORF4L2, PHF6, POLA1, GTPBP6, PNMA3, ZNF185, SLC25A6, FOXO4, TLR7, G6PD, NSDHL, EFNB1, PQBP1, TIMM8A, ZRSR2, TCEAL4, CYBB, AKAP17A, BCAP31, ZNF81, BEND2, GLA, HNRNPH2, SLC35A2, GPKOW, FAM156B, GSPT2, ZNF449, FAM156A, KRABD4, SHOX, WDR13, THOC2, PRKX, ABCB7, AVPR2, PRAF2, UTP14A, HSD17B10, WAS, FAM236A, MID2, RAB9A, CCNQ, PPP2R3B, PABIR2, CSF2RA, IL13RA1, TSC22D3, TBC1D25, WDR44, UXT, P2RY8, MMGT1, SMS, BTK, SEPTIN6, ZNF674, HCFC1, RAP2C, PJA1, TCEANC, CDKL5, ARMCX6, STAG2, MAGED1, TIMP1, GPRASP2, VSIG4, KLF8, CNKSR2, IL3RA, PDZD11, TIMM17B, CHM, WWC3, PHKA2, ATP7A, RTL5, CTPS2, NKAP, ATG4A, ASMTL, EFHC2, CCDC22, DLG3, SPIN2B, TLR8, ALG13, ARMCX2, SSR4, KANTR, CSTF2, PHF8, FAM3A, MED14, ZNF157, ATRX, OTUD5, TBC1D8B, RPS6KA3, RBMX2, TENM1, IKBKG, EDA, GRIPAP1, STARD8, P2RY10, MAP7D3, MAGIX, HMGN5, PGRMC1, CA5B, ZFX, EIF2S3, UBL4A, ARR3, CXorf38, STEEP1, RENBP, UPF3B, PRPS2, SYAP1, YIPF6, XIAP, TSR2, GPR82, UBE2A, GCNA, TREX2, MBNL3, PRPS1, BEX4, FAAH2, C1GALT1C1, LONRF3, UPRT, ATP11C, STS, NHSL2, CETN2, KDM6A, LAMP2, SYTL4, ARMCX3, TMSB4X, CMC4, RNF113A, ZBTB33, ACOT9, AMER1, RAB33A, TKTL1, ELK1, MID1IP1, MAGEH1, APOO, HCCS, NLGN3, BRCC3, GNL3L, STK26, ARMCX5, LDOC1, MAGED4B, TCEAL1, PLP2, DIAPH2, RPL10, SPIN2A, DOCK11, ARHGEF6, FTSJ1, ARAF, FAM120C, ZXDA, RBM10, NKRF, TCEAL9, GATA1, PDZD4, SH2D1A, PIGA

Column: mmc3.xlsx-Sheet1-Unnamed_49
Genes (415): GTPBP6, NDUFA1, WDR45, CCDC120, DIPK2B, CD40LG, CHIC1, MTMR1, CTPS2, GSPT2, ACOT9, ARL13A, NKAP, PPP2R3B, BRCC3, SPIN2A, ABCD1, DHRSX, CLIC2, FGD1, LAS1L, ZMYM3, TMEM185A, KCND1, BEND2, FAM156A, ZNF182, RTL5, BEX3, STEEP1, AP1S2, ZC4H2, ZCCHC18, ARMCX1, NAP1L2, TLR8, NSDHL, ZDHHC9, PRAF2, VSIG4, MSN, RBM41, EOLA1, P2RY8, APOO, CHST7, NLGN3, NAA10, NXT2, SLC10A3, EBP, MORC4, EIF1AX, FAM3A, WWC3, STS, SMS, NKRF, SSX7, SH3KBP1, POLA1, FAM120C, STK26, CXCR3, HDAC8, MBTPS2, MMGT1, CXorf65, KLHL15, VSIG1, CD99L2, MAGEH1, AKAP17A, HDAC6, YIPF6, ABCB7, USP9X, LAGE3, PNMA3, ARMCX4, NHS, CD99, GPR174, HCFC1, WAS, GPRASP2, PBDC1, DNASE1L1, PSMD10, ZRSR2, EIF2S3, ZFX, EOLA2, SAT1, TMSB4X, IGBP1, BCLAF3, ARSD, XKRX, F8A3, ITM2A, NHSL2, HUWE1, RPS4X, RAB39B, UBA1, DLG3, DOCK11, REPS2, TMSB15B, PGK1, SHOX, SYTL4, BEX4, FGF13, CENPI, FMR1, RTL8A, TAB3, AVPR2, FAM156B, ATG4A, EFNB1, TMEM187, GLA, ZNF275, KDM5C, TMLHE, VCF2, OTUD5, FAAH2, RBMX2, TXLNG, PLXNA3, TASL, NONO, ELF4, GPRASP1, ZMAT1, ACSL4, KLF8, TSC22D3, FUNDC2, PPP1R3F, PORCN, SYP, TFE3, GPM6B, MTMR8, CCNQ, IL13RA1, GPKOW, INTS6L, SYAP1, KDM6A, TAF1, PCYT1B, USP27X, ALG13, RPL36A-HNRNPH2, UTP14A, TAFAZZIN, IRAK1, G6PD, DMRTC1B, AMER1, SLC25A5, LONRF3, SLC25A43, FAM236A, RPL10, SMC1A, ARHGAP6, HTATSF1, ITGB1BP2, SH3BGRL, DYNLT3, C1GALT1C1, PDZD4, PRPS2, HMGN5, PNPLA4, CASK, HMGB3, ZNF41, MED12, UPF3B, RBMX, ARMCX3, PLP2, EFHC2, TCEAL1, ATRX, SEPTIN6, BTK, RPS6KA3, CA5B, MAGED4B, GAB3, CNKSR2, IKBKG, ATP11C, CETN2, VBP1, MECP2, CSTF2, RADX, RBBP7, GATA1, ARHGAP4, ARMCX5, XK, PIM2, ATP6AP1, CDK16, TLR7, MAGED1, ENOX2, TCEAL3, RPS6KA6, FAM199X, SCML1, MID2, OCRL, MCTS1, ZNF185, SPIN2B, KANTR, PRKX, DDX3X, BCAP31, CDKL5, DKC1, PIN4, ZXDB, FUNDC1, BCORL1, ZNF630, SH2D1A, LDOC1, RBM3, PABIR3, CYBB, TAF9B, GCNA, DIAPH2, P2RY10, PGRMC1, TSPAN6, FOXO4, GDI1, MAGT1, CYSLTR1, CHM, ARAF, MOSPD2, ZNF75D, MOSPD1, ARR3, HNRNPH2, RAB9A, ATP6AP2, RAP2C, TMEM164, HDX, SLC38A5, RENBP, PABIR2, USP11, ARHGEF9, VAMP7, TBL1X, F8, PRPS1, SUV39H1, UBE2A, FAM236B, ARMCX6, PRRG3, ZBED1, GPR82, SSR4, MBNL3, TREX2, RTL8C, FLNA, MED14, MAGED2, TRAPPC2, BEX5, MAGIX, IL3RA, ZNF280C, GPR34, PLCXD1, VMA21, GRIPAP1, COX7B, IDH3G, IL2RG, MTM1, FOXP3, SNX12, RNF113A, APEX2, WDR13, ARHGEF6, CMC4, OFD1, FHL1, RLIM, KRABD4, APOOL, THOC2, TSR2, SLC9A6, PUDP, TIMP1, TCEAL4, SLC25A53, ATP7A, PIGA, SLC25A14, MAP7D3, MSL3, GEMIN8, HCCS, TENM1, TIMM17B, MPP1, SLC25A6, TBC1D8B, ELK1, OPHN1, NDUFB11, UBQLN2, CUL4B, STARD8, TSPYL2, PRICKLE3, ZXDA, MTCP1, LAMP2, BEX2, SASH3, CSF2RA, TCEAL9, PJA1, OGT, MAGEE1, AMMECR1, RP2, PRDX4, ZNF81, RPGR, HAUS7, TRMT2B, XIAP, PCSK1N, MORF4L2, ZC3H12B, PDK3, RRAGB, FAM50A, NBDY, ZNF449, PDHA1, CCDC22, TBC1D25, IQSEC2, PHKA2, GNL3L, UBL4A, SLITRK4, GK, HSD17B10, CXorf38, UXT, SLC35A2, BCOR, MAGEB10, ZBTB33, TIMM8A, PHF8, SOWAHD, PQBP1, EMD, WDR44, STAG2, AIFM1, PHF6, RAB33A, ZNF157, ARMCX2, HPRT1, CFP, PDZD11, TCEAL8, ZNF674, TKTL1, RBM10, SPIN3, UPRT, BRWD3, RPL39, EDA, SLC9A7, ASMTL, FTSJ1, IDS, TCEANC, CLCN5, NAP1L3, MID1IP1, RPL36A

Column: mmc3.xlsx-Sheet1-Unnamed_54
Genes (418): RTL5, DYNLT3, ARAF, ITGB1BP2, YIPF6, TFE3, HUWE1, NDUFA1, HPRT1, GRIPAP1, NDUFB11, BCAP31, DHRSX, TSC22D3, PHKA2, C1GALT1C1, RTL8A, VSIG1, MOSPD2, MMGT1, TMEM164, ZNF157, ZDHHC9, ARHGAP6, POLA1, ACSL4, RNF113A, RPL39, NSDHL, PIN4, SLC25A14, FGF13, TAF9B, RAB9A, GPR174, PUDP, HMGN5, FUNDC2, PLXNA3, PPP1R3F, BEX5, ARHGAP4, STARD8, TSPAN6, SLC10A3, AMER1, ZXDB, EBP, MECP2, F8, GK, OGT, RENBP, MID1IP1, SSX7, PNPLA4, TIMP1, GPR82, FUNDC1, DLG3, CSF2RA, MBTPS2, DMRTC1B, NKRF, APOOL, UBQLN2, IL3RA, GAB3, PCSK1N, DOCK11, ZRSR2, IKBKG, GPKOW, AMMECR1, CNKSR2, CYBB, PDZD4, HNRNPH2, SLC38A5, TMEM185A, IRAK1, PPP2R3B, MCTS1, CDKL5, ZXDA, VMA21, SHOX, TIMM17B, BCOR, RBM3, MTCP1, NAA10, FAM156A, NHSL2, CD99L2, CD99, ZNF630, MAGT1, RBM10, VCF2, ZNF75D, PIM2, AKAP17A, TSR2, ARMCX5, SLITRK4, HCFC1, TAFAZZIN, TREX2, PDHA1, PBDC1, FAM236A, CENPI, RAB33A, GPRASP2, LAS1L, TCEAL9, MED12, AVPR2, KDM5C, MID2, VAMP7, TASL, FTSJ1, HDAC6, ARMCX1, DKC1, PRAF2, SOWAHD, SYP, FAM199X, TAF1, RADX, ASMTL, SCML1, FAAH2, CXorf65, SLC25A5, WAS, ATG4A, SSR4, IDS, CFP, CTPS2, HSD17B10, ARHGEF6, GSPT2, MAP7D3, NONO, SUV39H1, RAB39B, MBNL3, CHIC1, SH3KBP1, RBMX, EOLA1, MED14, COX7B, CUL4B, KDM6A, ATP6AP1, DDX3X, ZMYM3, TLR7, PDK3, FAM236B, TCEAL1, F8A1, PRPS2, PJA1, MAGIX, RTL8C, PRKX, KLF8, ARMCX2, MORF4L2, TAB3, ZNF41, GLA, ITM2A, PLP2, MAGEH1, USP27X, MAGEB10, ZNF182, GNL3L, TBL1X, TMSB15B, NBDY, BEX4, GDI1, ARHGEF9, WDR13, TENM1, FGD1, TMSB4X, KRABD4, F8A3, GEMIN8, SEPTIN6, PCYT1B, RPS4X, UPRT, SH2D1A, PGRMC1, SLC25A6, APOO, CCNQ, CASK, BEX2, CCDC22, RBM41, DIAPH2, MTMR8, SLC25A43, USP9X, P2RY8, TKTL1, PRPS1, RPGR, ZBED1, MAGEE1, ZMAT1, MAGED1, PABIR2, STEEP1, NAP1L2, TCEAL8, VSIG4, PGK1, BCORL1, RPL36A-HNRNPH2, PRICKLE3, AIFM1, NKAP, SNX12, IL2RG, RP2, MOSPD1, MORC4, TCEANC, BCLAF3, CMC4, PIGA, PORCN, CHM, ENOX2, NXT2, ZCCHC18, SH3BGRL, RPS6KA3, MAGED2, RLIM, XKRX, FAM120C, ZNF275, BRWD3, CXorf38, ZFX, PABIR3, NLGN3, APEX2, ATP7A, VBP1, THOC2, UTP14A, PHF8, MSN, SASH3, OCRL, BRCC3, TCEAL4, SMS, PQBP1, TRMT2B, SPIN2A, P2RY10, STK26, EDA, XK, BEND2, ARL13A, TRAPPC2, LAMP2, GATA1, GPR34, UPF3B, SLC25A53, RBBP7, PLCXD1, OTUD5, HCCS, ARMCX3, AP1S2, TIMM8A, RPS6KA6, FLNA, GTPBP6, XIAP, ZNF449, USP11, PRRG3, TSPYL2, MAGED4B, ARR3, EMD, SLC9A7, SMC1A, PSMD10, SAT1, ELK1, RPL36A, EIF2S3, IQSEC2, IDH3G, ZBTB33, RRAGB, UXT, CHST7, FAM3A, FAM156B, G6PD, KLHL15, IL13RA1, RBMX2, ATRX, WDR44, ABCD1, CSTF2, PNMA3, WWC3, BEX3, ACOT9, LAGE3, CD40LG, ARMCX5-GPRASP2, ATP11C, ARMCX4, CXCR3, INTS6L, NHS, OPHN1, TMEM187, OFD1, UBL4A, FMR1, GPRASP1, MTM1, SPIN3, FHL1, NAP1L3, DIPK2B, FOXO4, TXLNG, HTATSF1, REPS2, ZNF81, ARSD, DNASE1L1, STS, SLC35A2, ELF4, UBE2A, EIF1AX, EFNB1, SYAP1, HDAC8, ZC3H12B, GPM6B, ABCB7, LONRF3, CA5B, STAG2, TBC1D8B, ALG13, CYSLTR1, ZNF185, ZC4H2, EOLA2, GAGE12B, CETN2, TLR8, ZNF280C, PDZD11, GCNA, HAUS7, BTK, TMLHE, MTMR1, HDX, CLCN5, SLC9A6, ZNF674, TBC1D25, KANTR, TCEAL3, MSL3, ARMCX6, FOXP3, UBA1, CLIC2, IGBP1, HMGB3, PHF6, PRDX4, SYTL4, MPP1, SPIN2B, EFHC2, KCND1, FAM50A, RAP2C, LDOC1, ATP6AP2, CDK16, CCDC120, WDR45, RPL10

Column: mmc3.xlsx-Sheet1-Unnamed_55
Genes (416): ARL13A, NKRF, ARMCX3, ARHGEF6, CDKL5, ZCCHC18, TCEAL8, EIF1AX, SLC10A3, PHF6, BRWD3, ATP7A, TAB3, GLA, TASL, INTS6L, PPP1R3F, APOO, PIN4, ARMCX1, RAB33A, SOWAHD, LAMP2, WAS, BEND2, ITM2A, MTMR8, SUV39H1, MOSPD2, UBQLN2, EOLA1, MPP1, APOOL, TBC1D8B, IDS, CMC4, C1GALT1C1, NAA10, CETN2, BCOR, SLC25A5, PRPS1, RPL39, SLC9A7, CLIC2, PORCN, ALG13, FHL1, BTK, FAM156A, REPS2, ZNF674, HDAC6, ATG4A, SLC25A6, EFNB1, SLC38A5, FOXP3, GDI1, ARMCX4, GPRASP2, SLITRK4, CD40LG, ZXDA, ABCB7, ARHGAP6, PDHA1, ZNF157, SLC25A14, NAP1L3, SMC1A, EOLA2, HCCS, CA5B, SSR4, ARMCX5, CFP, IL2RG, WDR45, CTPS2, GCNA, PSMD10, DIAPH2, SLC35A2, KANTR, PRPS2, ZXDB, RAB39B, BCAP31, RTL5, CD99, CENPI, DLG3, PQBP1, TENM1, TLR7, SCML1, ZNF280C, MAGED2, ABCD1, ARHGEF9, ATP6AP1, NDUFB11, KDM5C, NONO, ATRX, CHST7, VSIG1, TSPYL2, RP2, EIF2S3, UBA1, MBTPS2, GPKOW, ZNF81, SEPTIN6, PCYT1B, OCRL, OFD1, RPS6KA6, OPHN1, PABIR2, WWC3, MAP7D3, CCNQ, DHRSX, TCEAL1, CXorf38, FLNA, MAGT1, PHKA2, MAGIX, FGF13, BCLAF3, RPL36A, HSD17B10, SPIN2B, P2RY8, ZBED1, RBM3, PGRMC1, SAT1, EMD, TRAPPC2, MBNL3, HDX, PDZD4, TBL1X, TBC1D25, NHSL2, RTL8C, CSF2RA, NDUFA1, USP9X, UXT, GPR174, RAP2C, ZNF182, PNMA3, DIPK2B, UPF3B, NXT2, PCSK1N, VAMP7, RBM41, NHS, AMER1, F8, XIAP, USP27X, ZBTB33, AP1S2, CSTF2, SH2D1A, LDOC1, IQSEC2, SHOX, MTMR1, STAG2, EDA, ITGB1BP2, FAAH2, PHF8, MOSPD1, SLC25A43, ASMTL, CCDC120, HUWE1, ACOT9, MED14, ZNF630, HAUS7, ZMYM3, IKBKG, MSL3, APEX2, PRICKLE3, TCEANC, BEX4, PLXNA3, ARR3, ARMCX2, SLC9A6, DOCK11, FAM236A, DYNLT3, PIM2, FAM50A, FOXO4, GAB3, SNX12, OGT, SH3BGRL, MTM1, MID2, TXLNG, PPP2R3B, DDX3X, RPS6KA3, UBL4A, TMEM164, PJA1, ENOX2, NSDHL, ZNF41, PLCXD1, VBP1, RNF113A, BEX3, CYBB, TCEAL3, TMSB15B, IL3RA, TAFAZZIN, COX7B, GATA1, MID1IP1, PABIR3, PIGA, STK26, HMGN5, TMLHE, STEEP1, EBP, ELF4, KDM6A, PNPLA4, KLF8, FMR1, TIMM8A, TCEAL4, BRCC3, VSIG4, GRIPAP1, ZRSR2, RENBP, MECP2, WDR13, SLC25A53, BCORL1, IRAK1, DMRTC1B, RADX, PRDX4, IDH3G, RLIM, TKTL1, ATP11C, ATP6AP2, RPGR, MSN, PUDP, RBMX, MAGED4B, PDZD11, PGK1, AIFM1, RTL8A, POLA1, TFE3, ZC4H2, ZMAT1, SYTL4, UTP14A, VCF2, NLGN3, AVPR2, USP11, FAM236B, RPS4X, TMSB4X, UPRT, GPRASP1, RAB9A, WDR44, FUNDC1, SYAP1, ZNF449, ZNF75D, SPIN3, ARHGAP4, FTSJ1, PBDC1, KRABD4, GK, PDK3, HDAC8, STARD8, OTUD5, TSPAN6, NKAP, PRRG3, HCFC1, TLR8, PRAF2, CDK16, NAP1L2, F8A3, MAGED1, CXorf65, MTCP1, BEX5, SYP, PLP2, CD99L2, TMEM185A, ZC3H12B, TMEM187, CHM, CLCN5, GPR34, CUL4B, CNKSR2, FAM3A, FAM199X, ARSD, SSX7, MORF4L2, ARAF, TREX2, MAGEE1, TSC22D3, GPR82, LAS1L, RBMX2, LONRF3, CYSLTR1, EFHC2, MAGEB10, TSR2, RPL36A-HNRNPH2, SASH3, ELK1, TCEAL9, IL13RA1, ZNF275, IGBP1, CCDC22, FUNDC2, YIPF6, MED12, MCTS1, RBM10, GSPT2, AKAP17A, UBE2A, MMGT1, CHIC1, CASK, RBBP7, STS, HPRT1, HNRNPH2, DKC1, VMA21, GEMIN8, DNASE1L1, AMMECR1, XK, G6PD, HTATSF1, SPIN2A, KCND1, TAF9B, FAM156B, TRMT2B, GNL3L, MORC4, ARMCX6, RPL10, KLHL15, TIMP1, P2RY10, ACSL4, CXCR3, THOC2, GPM6B, TIMM17B, PRKX, NBDY, ZNF185, SH3KBP1, LAGE3, MAGEH1, BEX2, ZFX, TAF1, HMGB3, F8A1, ZDHHC9, RRAGB, FAM120C, SMS, FGD1, XKRX, GTPBP6

Column: mmc4.xlsx-Sheet1-Table_S3_NPY_gene_linear_regressions_to_Xi_or_Chr_Y_dosage_related_to_Figure_1_and_Figure_S3; mmc4.xlsx-Sheet1-Unnamed_45; mmc4.xlsx-Sheet1-Unnamed_50; mmc4.xlsx-Sheet1-Unnamed_51
Genes (8): UTY, TMSB4Y, RPS4Y1, KDM5D, DDX3Y, ZFY, EIF1AY, USP9Y
